Paper: PMC8745309
Source: Rummagene, which extracts columns of genes from supplementary tables. Genes are given as human symbols even where the study used another organism, and not in the table's order.

Column: ijms-23-00417.nxml--Cytokines
Genes (11): IL10, IL13, IL17A, IL2, IL22, IL4, IL5, IL6, IL9, OSM, TSLP
